Paper: PMC3428322
Source: Rummagene, which extracts columns of genes from supplementary tables. Genes are given as human symbols even where the study used another organism, and not in the table's order.

Column: pone.0042402.s004.xls-Tabelle1-Unnamed_1
Caption: differentially-expressed between high and low receptive endometria at day 7 of the estrous cycle (**Table S2**)  List of transcripts with different abundance in the HR and LR groups at day 7 of the estrous cycle. (XLS)  Click here for additional data file
Genes (347): A2M, ABCB10, ABCC1, ABI3BP, ABO, ACSF2, ACSL5, ADAMTS1, ADAMTS4, ADCY3, ADM, ALMS1, ANKRD26, ANOS1, ANTXR2, ANXA1, APOL3, AQP3, ARK2C, ARL4A, ASF1B, ASGR1, ATF7IP, ATP13A2, ATP1B3, ATP5MC1, ATP6V1B1, B3GALT2, B4GALT5, BAAT, BACH2, BANK1, BARX2, BAZ2B, BCAR3, BGN, BMF, BNIPL, BTN3A2, C1orf116, C9orf40, CA5B, CADM1, CALCB, CASP4, CASP8AP2, CAST, CAV1, CAV2, CCDC6, CD247, CD69, CD80, CDH13, CDIP1, CDK6, CDK7, CFAP100, CFAP52, CHD9, CIAO3, CLCA2, CLDN10, CLEC6A, CLIP4, CLXN, CNKSR2, COL14A1, COL17A1, COMTD1, CPPED1, CRABP1, CSF3, CTNNAL1, CTSC, CXCL2, CXXC5, CYP11A1, CYP2B6, CYP4B1, DAW1, DCDC2B, DDX53, DENND11, DERA, DHDH, DMBT1, DNAH10, DNAH9, DNAJA4, DNAJC11, DRC11, DRC12, DRC3, DRC4, DRC7, DST, DYNC2H1, DYSF, ECHDC3, EEF1E1, EFHC1, EFNA5, EGLN1, ELF5, ELL3, EML1, EML4, EPHA4, ETFRF1, F13A1, FAIM, FAM174A, FANCM, FASTKD4, FAT2, FBP2, FBXL4, FBXO15, FGD1, FGFR3, FIBIN, FN1, FOXQ1, FRMD6, FUT1, GABRP, GGT1, GGT6, GINS3, GKN1, GNB4, GNG2, GPC6, GPNMB, GPSM1, GRK5, GSN, GUCY1A1, HAPLN3, HCAR3, HCK, HLCS, HMGB2, HOPX, HSD11B2, HSD17B10, HSDL2, HSPA2, HSPB8, HTRA1, ID2, IFI6, IFNAR2, IFT52, IGFBP6, IGSF6, IK, IL18, IL1B, INPP1, INPP5F, IRF5, IRF7, ITGA7, KATNB1, KCNAB1, KCNJ15, KCNQ3, KCNQ5, KCTD15, KCTD17, KDSR, KIF9, KLHL21, KLHL33, KREMEN1, KRT13, KRT17, KRT19, KRT5, LAMA1, LAMA3, LARP1, LENG1, LINGO1, LMO4, LPAR1, LPAR6, LRIG3, LRRC34, LRRFIP1, LXN, LYPD3, MAL, MALL, MAN1A1, MAPKAPK2, MAPKBP1, MB, MBOAT1, MCUR1, MED24, MGST1, MKKS, MSI2, MSR1, MTSS1, MTUS1, MX1, MYB, MYO1D, NABP1, NAT1, NCOA3, NCS1, NDRG1, NDUFS3, NEDD4, NF1, NHS, NOS2, NR4A2, NT5C2, NTN1, NUDT14, OCIAD2, PADI1, PARM1, PBRM1, PCM1, PDE4B, PDE4DIP, PDLIM2, PGR, PHACTR2, PHF2, PIM1, PIP, PLA2G10, PLAAT1, PLCD1, PLEK, PLEKHH2, PLP2, PLXDC2, PNMA1, PON2, PPFIBP2, PPM1E, PRLR, PRSS22, PRUNE2, PTGR1, PTPN13, PYCARD, RAB27A, RAB9A, RAD51B, RAD54B, RASA2, RBM19, RCN1, RDH10, RELB, RFFL, RGS22, RPGRIP1L, RSPH10B, RSPH9, RTL6, RUNX2, S100A12, S100A8, S100A9, SACK1B, SAMD1, SAR1B, SART1, SCIN, SCNN1G, SELENBP1, SERPINB1, SERPINB5, SFN, SIRAL2, SLAMF9, SLC18B1, SLC22A5, SLC35F2, SLC46A1, SLC46A2, SLC52A3, SLC5A1, SLC6A14, SLK, SMPD3, SNX8, SOCS2, SOX4, SPAG6, SPDEF, SPECC1, SPEF1, SPRYD7, SSBP2, SSH2, SSPN, STBD1, STMN1, STXBP5, TACSTD2, TAGLN2, TBC1D30, TBKBP1, TBL1X, TBXAS1, TCF7L1, TCHP, TEX9, TFAP2A, TGFBR1, THBS1, TIMP2, TLR2, TM9SF4, TMEM117, TMEM156, TMEM220, TMEM237, TMEM54, TNFSF13, TRIM9, TSPAN19, UACA, UBE2S, UBXN8, UGT2A3, VIPR2, XRCC3, XRCC5, ZBTB41, ZFP36L1, ZMIZ2, ZMYM6, ZNF165, ZNF185

Column: pone.0042402.s006.xls-Tabelle1-Unnamed_1
Caption: In the low receptive group, 1,204 probe sets (1066 genes) showed temporal regulation (**Table S4**)  List of transcripts with different changes of abundance between day 3 and day 7 of the estrous cycle in the LR groups. (XLS)  Click here for additional data file
Genes (873): AARSD1, AASDHPPT, ABCB6, ABHD13, ABHD4, ABLIM1, ABTB3, ACBD6, ACSL1, ACTG2, ACTR6, ADAM10, ADAMTS4, ADGRL1, ADSS1, AEBP2, AFG3L2, AGFG2, AHCTF1, AIDA, AIFM1, AIFM2, AK6, AKAP12, AKAP8, AKAP9, AKT1, ALDH6A1, ALDH7A1, ALG6, ALG8, ALS2CL, AMOT, ANKH, ANKRD12, ANKRD26, ANXA2, ANXA6, AP1S2, AP3S2, AP4M1, APC, APOBR, APP, ARF3, ARHGAP45, ARHGEF12, ARHGEF19, ARHGEF5, ARL1, ARL4A, ARMC8, ASB11, ASB8, ASCC1, ASMT, ATAD1, ATAD3B, ATL2, ATP13A3, ATP2B1, ATP5F1A, ATP5MC3, ATP6AP2, ATP6V0A2, ATP6V1A, ATP6V1B1, ATP8A1, AVEN, B3GNT3, BABAM2, BBC3, BBX, BCAR3, BCCIP, BCL11B, BCL2L11, BDP1, BHLHE40, BIRC6, BLCAP, BLTP1, BMF, BMPR1B, BOC, BORA, BPTF, BRD10, BRD4, BRMS1L, BRWD1, BSPRY, BST2, BTBD7, BTG2, BTG3, C19orf33, C1D, C1orf21, C2CD4A, CACNA1G, CACNB2, CALCOCO2, CALR, CAMK2N1, CAMTA2, CAND1, CAPN6, CAPRIN1, CAPRIN2, CARS2, CAV1, CCDC18, CCDC66, CCDC97, CCL16, CCNI, CCNYL1, CCPG1, CD164, CD247, CD2AP, CD302, CD59, CD81, CDC37L1, CDC42EP2, CDC42EP4, CDH13, CDH16, CDH23, CDK6, CDK8, CDV3, CEACAM8, CEBPD, CETN3, CFAP36, CFAP57, CFLAR, CHD1, CHD6, CHIC1, CHST7, CLDN5, CLDND1, CLEC2D, CLIC5, CLK3, CLN3, CNIH4, CNTN5, COG6, COL14A1, COL1A1, COLQ, COMTD1, COP1, COPZ1, CORO1A, CORO1C, COX15, COX6A1, CP, CPNE2, CPNE8, CPPED1, CPXM2, CRACD, CREB3L4, CREBBP, CREBL2, CRNKL1, CSNK1A1, CSTF3, CUL3, CUL4A, CWC22, CXCL11, CXCL2, CYB5A, CYB5R1, CYB5R4, CYBB, CYC1, CYP20A1, CYP2J2, CYP4F3, CYRIA, CYYR1, DARS1, DCP1A, DCUN1D1, DCX, DDB2, DDHD2, DDOST, DDX19B, DDX46, DENND10, DENND1C, DERL1, DESI1, DFFA, DHRS12, DIRAS3, DIS3, DLAT, DLG5, DLGAP4, DLST, DLX5, DNAJC15, DPAGT1, DPH3, DR1, DSC2, DUSP10, DUSP19, DUT, DYNC1I2, DYNC1LI2, DYRK2, ECD, ECH1, EED, EFEMP1, EGFL8, EHD4, EIF2AK3, EIF2AK4, EIF3B, EIF4G3, EIF4H, ELF1, ELF3, ELF5, ELK3, ELP1, EML4, EMP3, ENC1, ENPP2, ENPP5, ENTREP1, EP400, EPB41L1, EPSTI1, ERCC6L, ERLIN1, ERVW-1, ESR2, ESRRA, ETFRF1, ETV1, ETV2, EZH2, F9, FAM174A, FAM174B, FBP2, FBXL5, FBXO33, FBXO4, FBXO5, FBXW10, FCER1G, FCN2, FGD1, FGF1, FGFR1, FGFR1OP2, FH, FHIT, FLRT2, FN1, FOXP1, FPGT, FRAS1, FRMD4A, FRRS1, FRS2, FUBP3, FZD5, FZD7, GALNT10, GALNT17, GAS2, GCSH, GDI1, GGTA1, GIGYF2, GIMAP8, GJB1, GLT8D2, GLTP, GMPPA, GNAS, GNS, GOLGB1, GOLPH3, GOLPH3L, GOPC, GORAB, GOT1, GP2, GPBP1, GPCPD1, GPN1, GPNMB, GPR108, GRAMD4, GRK5, GRN, GSK3B, GSR, GSTK1, GSTO1, GSX1, GTF2A1, GTF2F1, GTPBP3, GUCY1A1, GUCY2C, HABP4, HBP1, HDAC7, HEG1, HEPHL1, HERC3, HGS, HIPK1, HM13, HMGB2, HMGXB3, HOPX, HPGD, HSD17B10, HSPA2, HYLS1, ID3, IDH1, IFI6, IFIH1, IFNGR2, IFRD2, IKBKE, IKZF1, IKZF3, ILF3, ING2, INO80, INPP1, INPP5B, INSIG2, IPO8, IQGAP2, IRF7, IST1, ITGA7, ITGB5, ITPK1, ITPR1, IVNS1ABP, JADE1, JMY, JPT1, KANK2, KAT2B, KAT6A, KCNA2, KCNIP2, KCNK1, KDM5A, KDM6B, KDR, KHDRBS1, KIAA2013, KLF13, KLHL25, KMT2A, KMT2C, LAMA1, LAT, LCK, LEO1, LGALS3BP, LGALSL, LLGL2, LNX2, LRCH1, LRCH3, LRIG1, LRIG3, LRRC46, LRRFIP1, LRRFIP2, LTBP2, LTV1, LUZP1, LY75, LYN, LYPD6B, LYPLA2, LYST, MAN1C1, MANBA, MAP1LC3B, MAP2K5, MAP3K3, MAP9, MAPK1, MAPK8IP2, MAPKBP1, MARF1, MARVELD1, MBD5, MBNL1, MBNL2, MBNL3, MED13L, MED24, MED30, MEMO1, METTL13, METTL9, MID1, MIDEAS, MKRN1, MLXIP, MMAA, MORF4L2, MPHOSPH8, MRM3, MRPL11, MRPS9, MSL1, MSRA, MSTN, MT1E, MTERF4, MTF1, MTMR11, MTSS1, MTUS1, MTX3, MUC2, MX1, MYF6, MYO10, MYO9A, MYOZ1, N4BP2L1, NAA50, NADK, NAP1L1, NCEH1, NCF2, NCOA2, NCOA3, NCOR1, NDEL1, NDUFAF3, NDUFB2, NDUFS1, NDUFV1, NF1, NFIB, NFIL3, NFKBIA, NFYB, NIPA2, NLRC5, NOP53, NOTCH1, NOTCH3, NPHP1, NR3C1, NR4A2, NSD2, NSD3, NSMCE1, NSRP1, NTS, NUDT4, NUP85, NUP88, NVL, NXT1, OBSCN, ODF2L, ODR4, OPN1LW, OPTN, OSBPL11, P3H1, PA2G4, PALMD, PAN3, PARD3B, PATJ, PAWR, PCDH19, PCYT2, PDCD10, PDCD5, PDCL, PDE3B, PDIA4, PDK4, PEX1, PFDN5, PFN1, PGD, PGM1, PGPEP1, PHAX, PHB2, PHF3, PHLDB2, PIAS1, PIAS2, PIGB, PIGN, PIGO, PIGP, PIK3CA, PIK3R4, PIKFYVE, PIP4K2A, PKP2, PLCG1, PLCG2, PLD1, PLEK2, PLEKHA1, PLEKHB2, PLEKHG2, PLOD2, PLPBP, PLPP3, PLPP5, PLSCR4, PMPCB, PNISR, PNKD, PNRC1, PNRC2, POFUT2, POLR1F, POLR2C, POLR2K, POLR3B, POLR3E, POSTN, PPARGC1A, PPIG, PPM1G, PPM1K, PPP1CB, PPP1CC, PPP1R14D, PPP1R15B, PPP1R16A, PPP1R16B, PPP1R2, PPP2R1A, PPP3CC, PPP4R1, PPP4R3B, PPP5C, PRDM11, PRDM2, PRIM2, PRMT9, PRPF18, PRPF40A, PRPSAP2, PSAP, PSAT1, PSEN1, PSMD13, PSMD14, PSMG4, PTAR1, PTP4A2, PTPRC, PURG, PVR, RAB25, RAB7A, RABAC1, RABEPK, RABGEF1, RABGGTA, RAD51B, RAD54L, RAPGEF5, RAPH1, RASA2, RASGRP3, RASSF4, RBM14, RBM17, RBM26, RBM5, RBMS2, RCN1, RDH11, RELL1, RELN, RGMB, RGS1, RGS20, RGS3, RGS5, RIC1, RICTOR, RIOK3, RMND1, RND3, RNF103, RNF141, RNF149, RNF19A, RNF213, RNFT1, RNPC3, RP2, RPA2, RPE, RPL10A, RPN2, RPP38, RRN3, RSRC1, RTKN, RTL8C, RTP4, RUFY1, S100A13, SACS, SART1, SATB1, SBDS, SCD5, SDAD1, SDC4, SDF4, SDHA, SEC61A2, SEC63, SELENOM, SEPSECS, SERPINB6, SERTAD4, SESN1, SETD3, SF3B1, SFN, SH3BGRL2, SHC1, SHISA5, SHLD2, SIRT1, SIRT7, SLC16A13, SLC16A9, SLC25A20, SLC25A33, SLC25A40, SLC26A9, SLC27A4, SLC27A5, SLC2A6, SLC30A4, SLC31A1, SLC35H1, SLC37A4, SLC3A2, SLC44A2, SLC71A2, SLC7A1, SLC7A6OS, SLF2, SLK, SMAD5, SMARCA5, SMC1A, SMG5, SMN1, SMNDC1, SNX13, SNX8, SOCS1, SORBS2, SORT1, SOX5, SP1, SPART, SPATA24, SPATA6, SPDEF, SPG7, SPHK1, SPNS1, SPTBN2, SPTY2D1, SREBF1, SRI, SRPK2, SRPRB, SRRM1, SRSF1, SRSF10, SSBP2, SSBP3, STAR, STARD10, STAT3, STAT5A, STBD1, STC1, STEAP3, STRAP, STX12, STXBP5, SUGP1, SUGP2, SULT1E1, SUMF2, SUN2, SUPT6H, SURF4, SUSD3, SYAP1, SYT4, TACC1, TACR3, TACSTD2, TAGLN2, TAPT1, TARDBP, TARP, TBC1D14, TBC1D30, TBC1D7, TBKBP1, TBPL1, TBXAS1, TCEAL1, TCF20, TCF7L2, TDRKH, TECR, TENT4B, TET2, TFB1M, TFPI2, THADA, THBD, THBS2, THTPA, TIA1, TIAM1, TIMP1, TIPARP, TJAP1, TK1, TLR3, TM7SF2, TM9SF4, TMED10, TMEM109, TMEM135, TMEM181, TMEM183A, TMEM37, TMEM54, TMEM63B, TMEM64, TMEM68, TMEM97, TMLHE, TMPO, TOM1, TOM1L2, TOMM70, TRA, TRA2A, TRDMT1, TRIM2, TRIM38, TRMU, TRPV6, TSLIG1, TSPAN19, TTC14, TTC3, TTC7B, TUBB2B, TXN2, TXNIP, TYW1, UACA, UAP1, UBE2A, UHMK1, UNC13B, UNC93A, UQCC1, UQCRC1, UQCRC2, UROC1, USP14, USP18, USP2, USP33, USP7, UTP6, UTRN, VAMP2, VAMP8, VCL, VDAC1, VDR, VEGFA, VIPR2, VIRMA, VNN1, VPS13A, VPS45, VSIG10, WARS1, WDR19, WDR7, WFDC3, WIPF2, WTIP, WWTR1, XPA, XPO4, XPOT, XRCC3, YEATS2, YIPF3, YTHDC2, YWHAG, YWHAZ, ZBTB1, ZBTB33, ZBTB41, ZBTB43, ZBTB44, ZC3H13, ZC3HAV1, ZFAND3, ZFP36, ZFP57, ZMYM3, ZMYM6, ZNF106, ZNF207, ZNF436, ZNF451, ZNF462, ZNF470, ZNF507, ZNF618, ZNF624, ZNF644, ZNHIT3, ZYX

Column: pone.0042402.s005.xls-Tabelle1-Unnamed_1
Caption: (973 genes) showing varied expression that did not overlap with the low receptive group (**Table S3**)  List of transcripts with different changes of abundance between day 3 and day 7 of the estrous cycle in the HR groups. (XLS)  Click here for additional data file
Genes (812): AASDHPPT, ABCB4, ABHD12, ABHD14A, ABT1, ACAD10, ACER3, ACSF2, ACSL6, ACSM1, ACSS1, ADAMDEC1, ADCK1, ADM, AEBP1, AGBL5, AGO2, AGPAT5, AHCYL2, AKAP8L, AKR1A1, ALCAM, ALG13, AMDHD1, AMPD3, AMY2A, ANKMY2, ANKRD10, ANO10, ANTXR1, ANTXR2, ANXA1, AOX1, AP3S1, APOL3, AQP1, AQP3, AQP5, ARHGAP17, ARHGEF10L, ARHGEF11, ARID2, ARK2C, ARMC2, ASAP2, ASCL2, ASF1B, ATF7, ATP1A1, ATP1B3, ATP2C1, ATP5PB, ATR, B3GNT2, B4GALT5, B9D1, BAAT, BBS7, BCAM, BCAR3, BCL2A1, BCLAF1, BDP1, BICC1, BLTP3B, BMS1, BNIPL, BPNT2, BRK1, BTC, BTN3A2, C11orf16, C1QC, C1orf116, C3, C8A, C9orf152, CA2, CA5B, CABCOCO1, CACHD1, CALD1, CAMSAP1, CAPN5, CARD9, CASP1, CAV2, CBFA2T2, CC2D2A, CCBE1, CCDC17, CCDC39, CCDC47, CCIN, CCL28, CCL4, CCN1, CCR5, CD109, CD34, CD44, CD53, CD55, CD58, CD69, CD80, CDIP1, CDK18, CDK2AP1, CDK3, CEBPA, CELF1, CEMIP, CENPT, CETN2, CFAP52, CFAP53, CFAP61, CFAP70, CFAP91, CFP, CHAC2, CHAD, CHCHD7, CHML, CHST9, CLCA2, CLCN5, CLDN10, CLEC4E, CLXN, CMKLR2, CMTR1, CNNM4, CNOT9, COIL, COL16A1, COL18A1, COL21A1, COL4A1, COL5A1, COLEC12, COMMD6, COQ10A, COX6A1, CP, CPD, CPQ, CREB3L2, CREM, CRIP2, CRTC1, CSDE1, CSE1L, CSF2RA, CSNK1E, CSPG5, CSPP1, CSRNP1, CTNNAL1, CTSZ, CUX1, CXCL17, CXCL8, CXCR2, CXCR6, CYB5A, CYP2B6, CYP2C18, CYP4A22, CYP4V2, DAW1, DBN1, DCBLD2, DCDC2B, DCP1A, DDX51, DERL3, DHDH, DHTKD1, DHX40, DIXDC1, DMD, DNAH10, DNAH5, DNAH9, DNAJC12, DNASE1, DNASE1L3, DNMT3A, DONSON, DOP1B, DPF1, DPP10, DPYD, DRC10, DRC11, DRC12, DRC3, DRC4, DRC7, DST, DTWD2, DYDC2, DYNC2H1, DYNC2I2, DYNLT3, DYSF, DYTN, DZIP1, EAF1, EBF1, ECM2, ECT2L, EDEM3, EFHC2, EFHD1, EGFLAM, EGLN3, EHD4, EIF3H, EIF4A2, EIF4E3, ELL3, ELOVL6, ELOVL7, EMCN, EMX2, ENPP6, EPHA4, EPHB6, ERG28, ERI1, ETF1, ETFRF1, ETNK2, EXOC6, EXOSC4, EXT1, F13A1, F2, F2R, FABP5, FAF1, FAM151B, FAM20C, FAM3B, FAM43A, FANCG, FANCM, FAS, FBLN1, FBXL6, FBXL7, FBXO15, FBXO32, FCGBP, FGFBP1, FGFR3, FHAD1, FHL1, FKBP11, FLNA, FOXF1, FOXN3, FXYD3, FZD4, GAA, GABARAPL1, GABRP, GARNL3, GAS7, GATA3, GATAD1, GCLC, GDF3, GEM, GFUS, GGPS1, GINS3, GJB2, GLB1, GLB1L, GLDC, GLI2, GLI3, GLRX2, GMFG, GNE, GNPTAB, GPCPD1, GPRC5C, GPSM1, GPT2, GPX3, GRHL1, GRHL2, GRPEL2, GRWD1, GSTA1, GSTM1, H2AJ, H2AZ2, HABP4, HACD2, HAGHL, HCAR3, HCK, HDAC7, HELZ, HHAT, HINFP, HLCS, HNRNPM, HOOK1, HOXA10, HOXA11, HOXA5, HOXA9, HOXD10, HOXD9, HSBP1, HSP90AA1, HSPA5, HSPB8, HYDIN, ICA1, ICMT, IFT22, IFT54, IGFBP4, IGFBP5, IGFBP7, IKZF2, IL17D, IL17RB, IL18, IL1A, INPP5F, INSIG1, IPO11, IQCB1, IRF5, IRX3, ITIH4, ITPRID2, JADE1, JAM2, JCAD, JUN, KAT6B, KCNJ16, KCNK2, KCNRG, KCTD15, KDM2A, KDSR, KHDRBS1, KIF3B, KIF9, KIR2DS5, KIZ, KLF6, KMT2C, KMT5B, KREMEN2, KRT13, KRT17, L1CAM, L3MBTL1, LAMB1, LARS1, LAS1L, LATS2, LCAT, LDB2, LGALS3, LGMN, LIPA, LMBR1L, LMO7, LPAR6, LPCAT4, LRRC17, LRRN4CL, LRTOMT, LSM8, LTBP2, LYN, LYPD3, LYPLA1, LZTFL1, MAGI3, MAN2A1, MANF, MAOA, MAP2K4, MAP3K3, MAPKAPK3, MARK1, MBOAT1, MBTPS2, MDK, ME3, MED17, MED9, MEIS2, MEN1, METTL1, MFAP2, MFF, MFNG, MGST1, MICU3, MIER2, MITD1, MLF1, MLLT6, MME, MMP11, MMP19, MMP2, MORC4, MORN4, MPDZ, MPHOSPH10, MPI, MPP1, MPZL2, MREG, MRPL32, MRPL33, MSH6, MTHFR, MTR, MUC5AC, MUSTN1, MXI1, MXRA8, MYB, MYEF2, MYLIP, MYO1F, NANS, NAT1, NAV3, NCALD, NCF1, NCR1, NDP, NF1, NHLRC2, NIPBL, NKG7, NKIRAS1, NMB, NOSTRIN, NQO1, NT5C3A, NT5C3B, NT5DC1, NUDC, NUDT4, NUP210, NUP35, NUP85, OAZ2, OCEL1, OGFRL1, OLFML3, OSBPL7, OSR2, P4HA2, PACC1, PACRG, PACRGL, PADI1, PAICS, PAIP2, PANK2, PAWR, PBRM1, PCBD2, PCBP4, PCDH11X, PCK1, PCMTD1, PCOLCE, PCYOX1L, PDCL, PDE4DIP, PDIA3, PDIA4, PDLIM2, PDPK1, PDPN, PECAM1, PER2, PES1, PGBD5, PGM5, PGR, PHF1, PHF2, PHF6, PHLDA2, PHLDB2, PHLDB3, PHTF1, PIAS1, PIK3R1, PIM2, PITRM1, PJA2, PKIA, PKIG, PLA2G10, PLAAT3, PLAC8, PLAC9, PLAU, PLAUR, PLCD1, PLCXD2, PLEK, PLEKHF1, PLPP1, PLPP3, PLPP6, PLXNB2, PM20D2, PMEPA1, PMVK, PNMA1, PNRC1, POFUT3, POGZ, POLD4, POP5, POT1, PPDPFL, PPM1D, PPM1E, PPP1R18, PPP1R3B, PPP1R42, PPRC1, PRKAB1, PRKN, PRKRA, PRMT1, PRMT5, PROS1, PRPF40B, PRR5L, PRRG4, PRSS22, PSPH, PTGR1, PTK7, PTN, PTPN23, PTPRB, PTPRK, PUS7, PYCARD, QRFPR, QTRT2, RAB11FIP2, RAB11FIP5, RAB17, RAB26, RAB27A, RAB27B, RAB30, RAB3B, RAB8A, RABL2B, RAD50, RAMP1, RARRES1, RASA2, RB1CC1, RBM5, REEP5, REXO2, RFC2, RFC5, RFX2, RGS22, RGS3, RHBDL1, RHOB, RHOF, RIF1, RIN3, RIPK3, RNASE6, RNF144A, RNF168, ROBO2, ROBO4, ROCK1, RORC, RPGRIP1L, RPRD1A, RPS6KA3, RPUSD2, RRAGD, RRBP1, RSAD1, RSAD2, RSPH9, RUBCNL, RUVBL1, RUVBL2, RWDD4, SAFB2, SALL2, SAMD1, SCAMP5, SCG5, SCIN, SCP2, SDHAF1, SDS, SEC23B, SEC61A1, SELENOP, SEMA6A, SERGEF, SERPINB5, SERPINH1, SESN1, SESN2, SETDB1, SETMAR, SFTPD, SFXN1, SH3BP5, SHPK, SIVA1, SIX2, SLAMF7, SLAMF9, SLC10A3, SLC11A2, SLC12A2, SLC16A1, SLC16A3, SLC22A23, SLC25A24, SLC25A37, SLC29A1, SLC2A1, SLC30A6, SLC36A4, SLC39A1, SLC46A1, SLC46A2, SLC4A11, SLC52A3, SLC5A1, SLC5A5, SLC6A14, SLC7A5, SLC9A7, SLCO2A1, SLF1, SLITRK2, SLMAP, SMARCA4, SMARCC1, SMC1A, SMPD2, SMPX, SMTNL2, SNRNP200, SNTB1, SNW1, SNX24, SORBS1, SORL1, SOSTDC1, SPAG1, SPAG6, SPATS1, SPCS3, SPI1, SPOCK2, SPRYD7, SPSB2, SPSB3, SRGAP1, SRSF5, SRSF7, ST6GALNAC2, ST6GALNAC3, STARD3NL, STC1, STEAP2, STK33, STRADA, STXBP4, STYK1, SYNE1, SYNRG, SYS1, SYT9, SYTL1, TAF2, TASP1, TBC1D20, TBX3, TCERG1, TCHP, TCTN1, TDG, TEKT1, TEX9, TFAP2A, TFPI, TFPI2, TGFBR1, THEMIS2, THOC2, TIMP4, TLR2, TLR3, TM7SF3, TM9SF2, TMEM106C, TMEM119, TMEM150C, TMEM156, TMEM167A, TMEM220, TMEM33, TMEM45A, TMLHE, TNRC18, TNS4, TOR1AIP1, TP53, TP53BP1, TP73, TPD52, TPPP3, TRAF3IP2, TRAF5, TREM1, TRIB1, TRIM37, TRUB2, TSC22D1, TSPAN5, TTBK2, TTC33, TTC39C, TTL, TUBB2B, TXNDC17, TXNDC9, TYROBP, TYW1, UBA7, UBAC2, UBB, UBE2B, UBE2H, UCHL1, UCKL1, UGGT1, UGGT2, UPK1A, USP32, UTP11, VIM, VIPR2, VSTM4, WBP1, WDFY3, WDR17, WDR43, WDR54, WFDC3, WNK1, WNK2, WNK3, WWC2, XPO5, XRCC1, ZCCHC24, ZCCHC3, ZDHHC1, ZFP2, ZHX3, ZKSCAN8, ZMYM3, ZMYND11, ZMYND12, ZNF165, ZNF185, ZNF239, ZNF329, ZNF385B, ZNF547, ZNF664, ZNF691, ZNF821, ZSCAN12, ZXDC

Column: pone.0042402.s003.xls-Tabelle1-Unnamed_1
Caption: probe sets (594 genes) between HR and LR endometria at day 3 of estrous (**Table S1**)  List of transcripts with different abundance in the HR and LR groups at day 3 of the estrous cycle. (XLS)  Click here for additional data file
Genes (487): AAK1, AASDHPPT, ABCC5, ABHD12, ABLIM1, ACAD10, ACVR1, ADAMTS4, ADGRA3, AEBP2, AGBL5, AGTRAP, AHCTF1, AJUBA, ALDH6A1, ALDH9A1, ALS2CL, ANK2, ANKRD12, ANKRD26, ANTXR2, AP2S1, AP3B1, AP4M1, API5, APOE, APP, AQP1, ARFGAP3, ARHGAP17, ARHGEF12, ARHGEF28, ARL8B, ARSK, ASB8, ASCC1, ASMT, ATP13A2, ATP1B3, ATP2C1, ATP5MF, ATP6V1A, ATP6V1C1, AVEN, B3GNT9, BABAM2, BBX, BCAR3, BCL11B, BCLAF1, BCO2, BGN, BICD1, BLCAP, BLOC1S6, BLTP1, BPNT2, BRK1, BTBD7, BTN3A2, C1D, C1QTNF6, C6orf52, CACNB2, CADM1, CADM3, CAND1, CAPNS1, CAPRIN1, CASTOR1, CAV2, CCDC47, CCL11, CD2AP, CD48, CD81, CDC37L1, CDCA8, CDH1, CDH23, CFDP1, CFLAR, CHGA, CHML, CHMP4B, CLK3, COA8, COL1A1, COL22A1, COL4A1, COMMD6, COP1, COPZ1, COX6A1, CRIP2, CRNKL1, CSPG5, CTDSPL, CTSA, CTTNBP2NL, CUL3, CYB5A, CYP20A1, DACT1, DAPL1, DBI, DCAF12, DCLK1, DCUN1D1, DDX18, DDX46, DENND10, DENND11, DENND1A, DENND1C, DEPDC5, DERA, DHTKD1, DISP1, DLX5, DMD, DNASE1, DR1, DUSP14, DXO, DYNC1I2, ECD, ECH1, EFNA5, EIF2AK3, EIF2AK4, EIF4A2, EIF4G3, EIF4H, ELOC, ENTPD5, EPB41L5, EPHX1, ERAS, ERI1, ESRRA, ETFRF1, ETNK2, F2, FABP3, FAH, FBLN1, FBXO32, FBXW11, FBXW12, FCGRT, FGD1, FGF1, FGFR1OP2, FIS1, FPGT, FTSJ1, FZD3, GABRE, GAS2, GAS7, GBA1, GCSH, GGACT, GGT6, GGTA1, GLTP, GNAS, GNG12, GOLPH3, GOPC, GORAB, GPBP1, GPCPD1, GRPEL2, GSN, GSR, GSX1, GTF2F1, GTF2IRD1, HAPLN3, HAPSTR1, HERC5, HINFP, HIPK1, HM13, HNF1B, HNRNPA0, HNRNPUL1, HOOK1, HOXD10, HYLS1, IFRD2, IFT52, IL17RB, INSIG2, IQGAP2, ISCA2, ITGAV, ITM2B, JADE1, JKAMP, JUN, KBTBD4, KCNK2, KDM2A, KIAA1549, KIAA1586, KLF6, KLHL33, KLHL5, KMT2E, KMT5B, KRT8, LAMP2, LANCL1, LAPTM4A, LARP4, LCLAT1, LLGL2, LMAN1, LRCH1, LRCH3, LRRFIP1, LY6G6C, LYPD6B, LYPLA2, LZTFL1, MAGI3, MAN2A1, MAP2K1, MAP3K3, MAPK1, MAPKAPK2, MARF1, MBNL3, MED13L, MFF, MGAT1, MIB1, MICU1, MKKS, MORC4, MORF4L2, MPZL2, MRGPRF, MRPL33, MSRA, MTERF4, MTMR6, MTRF1L, MTUS1, MTX3, MUC2, MYEF2, MYO1D, MYO5B, MYO9A, MYOZ2, NAALADL1, NACC1, NADK, NASP, NAV1, NCOR1, NDUFA5, NDUFB1, NDUFS2, NDUFS6, NEDD4, NEDD4L, NELFCD, NF1, NFIB, NFKBIA, NFYB, NIPA2, NOL7, NOP10, NOTCH3, NSD2, NSMAF, OGFRL1, OIP5, OPN1LW, P4HA1, PABIR2, PACRGL, PAK6, PARD3, PCBP2, PCDH11X, PCMTD1, PDCD5, PDCL, PDXDC1, PEX1, PEX7, PHF6, PIAS1, PIGN, PIGO, PIK3R1, PIK3R4, PIKFYVE, PIP, PISD, PKD2, PKP2, PLEKHB2, PLEKHH2, PLPBP, PLXNB2, PMEPA1, PMVK, PNKD, PNMA1, PNRC2, POFUT2, POLD3, POLR1F, POLR2C, PON2, POT1, PPM1K, PPP1CB, PPP1R2, PPP2R1A, PPP2R5E, PPP4R1, PPP5C, PRDM2, PRKAB1, PSAP, PSAT1, PSPH, PTGR1, PURG, QKI, RAB3B, RAB6A, RAB7A, RAB8A, RAB9A, RABEPK, RABL2B, RALA, RAP2C, RAPH1, RASA2, RASSF4, RB1CC1, RBM15B, RBM17, RBM26, RBMS2, RDH11, RFFL, RHOB, RIF1, RIOK3, RNF141, RNF170, RNF25, RNF8, RNMT, ROBO4, RPA2, RPL10A, RPL8, RPP14, RPS7, RRP7A, RSRC1, RUFY1, S100A4, SACK1B, SAMHD1, SCD5, SCNN1A, SCYL2, SDF4, SEC61G, SELENBP1, SEMA4F, SEPSECS, SERPINA1, SERPINB6, SESN2, SFXN1, SGMS2, SHANK2, SHQ1, SIRT7, SLC18B1, SLC23A3, SLC25A33, SLC25A39, SLC29A1, SLC29A2, SLC38A1, SLC39A1, SLC3A2, SLC5A1, SLC71A2, SLF1, SLK, SMG5, SMPX, SNX13, SORL1, SOX5, SPAM1, SPRYD3, SREK1, SRI, SRL, SRPRA, SRSF1, STARD3NL, STAT3, STC1, STK17A, STX12, SULT1E1, SUMF2, SURF2, TACC1, TAF2, TAOK3, TBC1D14, TBC1D30, TENT4B, TET2, TFB1M, TGFBI, TGFBR1, TGIF1, THAP4, THAP6, TIA1, TIMM8A, TIMP2, TLR3, TM2D1, TM9SF4, TMED4, TMEM167A, TMEM183A, TMEM220, TMEM63B, TMEM9, TNPO1, TNS1, TNS3, TRA, TRIM25, TRPM2, TSPAN3, TSPAN5, TSPAN6, TSTD1, TTL, TUBGCP6, TXNDC15, UACA, UAP1, UBE2O, VAMP7, VDAC1, VIRMA, VPS26A, WDFY3, WDR41, WDR47, WFDC3, WIPI1, WNK1, YIPF3, YPEL3, ZBTB1, ZC3HAV1, ZCCHC13, ZKSCAN8, ZNF207, ZNF41, ZNF507
